Paper: PMC10245642
Source: Rummagene, which extracts columns of genes from supplementary tables. Genes are given as human symbols even where the study used another organism, and not in the table's order.

Column: media-5.csv--Gene_Symbols
Genes (671): RBBP8 MYCBP2 ABCA1 MMD HLA-DOB LSAMP IL18R1 TRAM2 FCMR GOLIM4 SYNE4 GLI1 NFIL3 DNAJB4 NLRC4 ERG BST1 TRAPPC5 ELK3 CALD1 DNAJB5 FILIP1L DNM3 EBF1 NT5E FGF7 TES EMILIN2 FKBP7 KLF7 ACTA2 SHOX2 DHRS13 LBR ARL4C CEP85L BNC2 SRPX2 MRC1 KCTD12 BACH1 CFLAR PLTP HSD17B11 ELN IGSF8 C7 ZEB1 MEIS2 ZFPM2 VSTM4 PAQR8 LAMC1 ENPEP CDK6 SMIM3 ALDH1A2 HEPH GFPT2 EMCN P2RY1 MAGIX PIWIL4 CLCN4 DPYSL2 GALNT12 ADAM19 LRP5 MEOX2 GREM1 LOX CHST3 ARSB FAT4 PECAM1 PLPP7 CCDC102B FN3K ACBD4 RBMS1 COL5A2 KLF6 RASGRF2 PRKD3 MME CASP10 ITPRIPL1 FAP FBLN5 EGFR MS4A6A ECM2 SELE SLC1A3 RGCC CYP1B1 NECAB3 MMP19 CLEC2B PAM16 LPCAT2 DOCK11 FLNC FOXF2 DBP WWTR1 IL1R1 CSGALNACT1 CCDC88A NAALADL1 SRPX DMRT3 PLD1 DNPH1 ARHGAP20 SH3PXD2A RGMA CD36 CYTH3 AKAP12 FREM1 CYS1 PCOLCE NT5M MPEG1 CCDC17 FSTL1 ZNF532 FUT4 CPED1 ALDH1A3 COL15A1 PTH1R VGLL3 ZEB2 MOB3B RNF144A HIF1A CD93 SYNPO KLF12 PROS1 VCAN BICC1 COL3A1 CAV2 PRDM5 CAV1 CD163 LHFPL2 EDN1 HEG1 COL6A3 PTGER4 ARHGAP24 B3GNT5 VCAM1 TEK NAMPT KCNJ2 LAMB1 LRIG3 CD209 TSPAN2 RECK ACVR2A LAMA4 NXN HSPG2 JAM2 SEC23A DCN LYN MSR1 AKT3 CEACAM21 ABI3BP IFI16 C3AR1 IFFO1 TBX18 ABCC9 SERPING1 CEP112 PEX11G EGFLAM LAYN SAMD4A MSRB3 VPS37D FAM89A TCEAL7 RNF145 HPN GPNMB SAMHD1 SCARF2 MRM1 ADAMTS1 CXCL12 STARD8 KIAA1549L LRRC32 CALCRL PDGFRL RNF208 DSE PLEKHG1 PLIN2 EVI2A FMNL3 BHMT2 TNIK SLC41A2 PABPC4L RCAN2 SEMA3A MFAP4 NPL RPS6KA3 ADAMTS5 TMEM121 LAPTM5 AKAP13 BEND6 ALDH1L2 LTBP2 BACH2 RHOBTB3 CD248 MET HOXA1 EGR2 MRAS MAP4K4 SLC2A3 GCAT ZNF454 SPSB1 NOXA1 RAB23 P2RY14 LRRC45 NNMT NPR2 GLT8D2 FBLN2 PRKG1 SH3RF3 TPK1 AMOTL1 RFX8 HYCC1 RASGRP3 TLL1 GAS7 TRPC1 PODN FAM171A1 ADAM12 GPR85 KLF9 PKD2 MRGPRF CCDC74B PRRT3 EBF3 RAB8B FOXO1 RUNX1T1 PRR5L NAALAD2 SLFN5 OSMR LDB2 SPR MAFB PRKD1 KIAA1755 GLIS1 ANK2 RASSF2 EML2 HIC1 AP1S2 PIM1 TWIST1 HMCN1 ETS2 TNS1 PTGFR ZMAT3 CMKLR1 LGI2 CYP11A1 ABCA6 DACT1 REV3L AGPAT4 RAB27A SHROOM4 DZIP1L TGFBR2 FAM13C TNFAIP3 PALMD ARRDC3 PIK3CG DMGDH ST6GALNAC3 ANGPTL1 DISC1 ACSL4 MYO1E HIVEP1 F2R MOXD1 RGL1 ITGA1 THBS2 PLXDC1 SLIT3 HDAC11 IGF2 MBNL1 TMEM119 FILIP1 FEZ1 CPVL RBMS3 SVEP1 ACKR4 SYNE1 DENND2C CCDC82 CELF2 CYP26B1 WIPF1 MFAP5 CTTNBP2NL A2M TLE4 AKAP19 PRRG1 LRCH2 GLIPR1 ADAMTS2 NID1 MECOM TIMP2 RCBTB2 ZNF521 PEAR1 CCDC80 TNFAIP8 NEXN SPARC ANGPTL2 LYVE1 SRGN ARID5B MDFIC RFTN2 SORCS2 TSHZ3 LRRC2 FERMT2 GLI2 SPON1 EVC2 ANXA1 GNAL KIAA1614 JAM3 GAS1 LIX1L PCDH18 PRICKLE1 IGSF10 CD22 FNDC4 MSC ALKBH7 EBF2 INTS6L BCAT2 ZCCHC24 NCOA7 IL33 GLS SLIT2 HRH1 MACROD1 NCKAP1L BOC CYYR1 ST8SIA4 PCDHB15 JRKL CNRIP1 MAF DPYSL3 SYT11 RGS2 MXRA8 FOXN2 PCDHGA12 C1QTNF1 ZFHX4 FAS NECTIN3 BTBD19 C1R ITGA5 GIMAP8 TCF4 ANGPT1 CHST11 MCRIP2 UBASH3B LATS2 FAM180A OXLD1 HAND2 PTPRB SELENOM QKI CFH SERPINF1 PID1 ENTPD7 MSN GPR183 TAL1 CDH11 LRRN4CL TSPAN18 POSTN TPST1 CERS4 CREB5 PLS3 CD200 XPNPEP2 SLFN11 KCNJ11 NME3 ETS1 ZNF699 SNTB2 LIMS1 LRRC70 TBX15 GNAI1 CUBN ADGRF5 ANKS6 FPR3 NDN GPX8 PALLD AQP1 PLXNC1 HEXIM2 ANTXR2 PDE1B GAMT SPARCL1 SERPINE2 CRISPLD2 GAB3 CARD6 PTPRM CCDC24 PREX2 HGF PCDH7 NRN1 RAB17 PEAK1 ROR1 PRKCA MMRN2 COMTD1 GNG11 ITM2A MS4A4A CPNE8 TFPI GRID1 FOLR2 FLRT2 FNDC3B CILP2 PHACTR2 ARL15 UTRN SPATS2L FOXN3 BCAM GEM MCTP1 NRP2 DDR2 PER3 BHLHE22 LUZP1 DAB2 JAZF1 CCR1 OLFML2B CLIC4 GALNT15 TGFBR1 C1S CCNYL1 PRKAA1 MYCT1 STON1 DPYD RHOJ ARHGAP28 CTHRC1 FAM20A TMEM200A RABAC1 CEL RNF122 ITPRIP LZTS1 ITGAV HIVEP2 SH3PXD2B MBLAC1 TSPAN11 CLEC1A IGF1 ROCK2 VWF GLIPR2 PCSK5 XG CLIC5 PRRX1 SGK1 LY96 EPB41L2 FLI1 DYRK2 FKBP14 MMP2 ACVRL1 FAT1 SHE FGFR2 CD34 ANKRD53 PLSCR4 CLDN7 METTL26 CFI AVPR1A SMAD9 FNDC1 ALPK3 SACS NID2 RASAL2 HAGH FLNA DOCK4 TACR1 NHSL1 INMT PTGIS FAAH TLR8 MERTK RAB3IL1 BAG2 NMT2 LRRC8C DECR2 SIRPA ZFP36L2 VIM LAMA2 CD4 PXDN MAP1B ADD3 MAP7D3 COL16A1 FBN1 GNG2 CISD3 LUM AXL TNFAIP6 RASA3 PDGFRA SFRP4 NRP1 SFXN5 FYN EPAS1 CHSY3 ZBTB21 PRDM1 FMNL2 CLMP TEF CSRP2 SPRY1 LRP1 PLA2G4A PCDHB12 BMP2 MAML2 METRN PLEKHG2 PRELP COL14A1 S1PR1 DZIP1 C3 PDGFRB SOBP PLPP3 ARHGAP31 BMP6 GYPC CDH5 CYP7B1 MXRA5 SERPINB8 ADGRA2 IGDCC4 PDE1A PLPPR4 PLAGL1 CLIC2 CCND2 RGS16 TNFRSF10D STK17B FMO1 HTRA1 TSHZ2 EIF5A2 SNAI2 SLC33A2 MID1 MEF2C GXYLT2 ANKRD6 NRG1 BICD1 PAPLN SLC9A9 PRDM8 DPF3 RNF150 SLC36A1 TLR4 ADGRL4 PRNP OLFML1 ABCA8 ABCA9 CILP

Column: nihpp-2023.05.17.540386v1.pdf-31-ARNTL; NIHPP2023.05.17.540386v1-supplement-15.pdf-4-ARNTL
Genes (9): NR1D2 BHLHE41 NPAS2 DBP NFIL3 RORC CLOCK NR1D1 CRY1

Column: nihpp-2023.05.17.540386v1.pdf-31-ARNTL_1; NIHPP2023.05.17.540386v1-supplement-15.pdf-4-ARNTL_1
Genes (7): NPAS2 RORC BHLHE41 NFIL3 NR1D1 CLOCK CRY1

Column: media-4.csv--Gene_Symbols
Genes (624): TMEM255B RASGRF2 ALDH1A3 IRX1 TNFSF13B SDSL LRRC70 SRGAP3 STOM CADM4 CD36 EFNB3 GARIN5A DAB2 IDI1 JUNB TLR7 THBS2 CDH1 EGLN3 BMP6 PHLDB2 FBLN2 SERPINB8 TRIL ESAM GLS2 CKMT1B APOLD1 FLT1 PKP3 DUSP1 MTHFD1L PDGFA SPAG8 KHDC1 MYCT1 MARCKSL1 NTN5 APCDD1L TOX2 HAS2 TMC7 SLC29A2 ABCA9 MAP7D3 SV2B ADGRL4 LRRC8C ZBTB12 CYSLTR1 GHR HGF NALF1 ACKR3 CAMSAP3 STC1 MISP3 EFNA4 NECTIN3 NFIL3 ITGA8 MFHAS1 PIM1 TNFAIP6 PLSCR1 PREX2 PLEKHG4 C1QTNF2 IL33 COX4I2 CDH13 SDCBP KIF17 DNAJB4 ABLIM3 LOX SMPDL3B CLIC4 GJA1 SPINT2 SLC12A8 ETV4 APOL6 KLF4 PAFAH1B3 SPRY1 ZNF33B CGNL1 BDH1 ZFPM2 SOX17 SGMS2 GLIS3 PTGER4 COPZ2 NIPSNAP1 PTPRB CHSY3 DACT1 ZNF835 ADAMTS1 A4GALT SCNN1A ADGRF5 IL1R1 PARS2 ANGPTL4 STEAP4 TWNK SMIM10L2A CPED1 PLPP2 CCDC102B PTGFR SEMA4G SAPCD2 LARGE2 METRNL PLPP1 PSD4 NEDD9 CREM TJP3 PDCD4 ASTN2 SRCIN1 CHMP4C LDB2 PER3 C1orf226 PRR29 PCSK5 SYNE4 PLAUR PRKCZ TNS1 SLCO4A1 ELMO3 PSD FBXL16 CLIC2 EGR1 NDRG2 ANO6 ATP13A3 GOLGA7B CREB5 SVEP1 AHCY GPR27 CYGB ICAM1 ACKR4 EFNA3 VGLL3 NLRP3 TNFAIP3 VASN ERBB3 MARVELD3 PECAM1 DYSF MFAP4 TSPAN7 DMRT3 CCL14 SOCS3 RBP7 SOX8 ADAMTSL3 CLEC2B CD55 GPR146 ADAMTS9 ELL3 CXCL8 CCR1 IL6 RGS16 DBP NAV1 NT5E SBK1 ANGPTL2 ADORA1 ZNF837 SCN4A PADI2 ABCC9 CCDC71L ACKR1 CD82 ZNF497 C21orf58 RAB31 CIART FGF18 ARHGEF37 EPHB3 TTYH1 ENTPD2 CRACR2B SLC33A2 NAALAD2 LILRB3 LAMA4 FZD1 NDNF ALDH7A1 ZNF365 ANK2 ACSM5 CDH5 MDFIC SOX12 GABARAPL1 COBL NAMPT F2RL3 ABLIM2 MANEAL ASIC1 TMEM38B CPXM2 GSTM5 ACSL3 VSNL1 CASKIN1 PLS3 KLF2 GUCY1A2 MAP3K8 BST1 CCDC3 PXDC1 S1PR1 OLFML1 TRIM45 PLPPR4 GNAZ ALDH1A1 PCSK4 SLIT3 FAM81A ANXA9 ETS1 SFRP1 FILIP1L TWIST1 SRD5A1 SOD2 HIF1A EPB41L3 ZNF572 LEPR SLC39A11 MSX1 SLC35G2 TMEM139 C11orf96 CCDC8 RHOQ FAM3B PRRG2 CES4A BCL11A CCDC80 HCAR1 PLK3 HBEGF S100A10 TLR4 SPAAR SDR42E1 SP6 ERG BGN MRGPRF GSTO2 CDKN1A NNMT FGL2 CDC42EP3 SLC9A9 PGM5 ZNF385D ARHGAP29 ZFP36 RYR1 HMOX1 DLC1 HOXA9 VWF LRCH2 ESRP2 GPRC5A BDKRB2 ZEB1 ACSL4 SYT11 TOP1MT ERO1A SCNN1D CD93 THBS1 KLF10 EIF5A2 NHLRC4 TIMP2 MAFF GLB1L2 TREM1 WNT3 EPHA1 CH25H CDC42BPG PAPPA CADM1 SHE DTNB PODXL2 SYT7 PLEKHG1 OLR1 BSPRY VIM FILIP1 TMC4 SYTL1 FAM13A FOLH1 ST6GALNAC3 FZD7 ITPRIP FAM124A THSD7A FOS PACSIN3 ANO1 ADGRB1 NRN1 FFAR2 NR1D2 PLIN2 NHSL3 FPR1 IL15 SYNPO2 ZNF334 AP1M2 FERMT2 RCOR2 TEKTIP1 TRPV2 SPTBN1 DIRAS1 IL17D ICAM2 ZNF594 ENPP2 MCTP1 RASSF7 STK38L FRAT2 STAP2 PLVAP JRK FXYD3 BAALC CCDC34 DLL4 RNF122 SACK1F C11orf52 HSPB8 FAM149A MECOM VAMP1 TMOD1 NEGR1 OSM FMO3 MTHFD2 TFPI MYADM FOSL1 ARHGEF15 GADD45A SACK1H AKAP3 PDE1B SEMA6B SCARF1 ABL2 DHCR7 ADM2 PNP ABHD17C ADAMTS4 LZTS1 CCRL2 COXFA4L2 GNG7 MMRN2 P2RX1 THBD NRP2 DDR1 EVPL NRP1 ABCC11 DZANK1 SALL2 TLL1 CAPN11 S100A8 FGF2 DDX21 CTSC PDE6B ZNF425 ZBTB21 SERHL2 TMEM79 CLEC1A BTG2 MCUB SRPX2 CD34 GAMT KRTCAP3 CLEC14A RASL10A NOX4 PDE1A RPL36 MITF CAV2 ST8SIA4 MYRF EPAS1 CAV1 TCF4 HSPB6 HDAC9 PDE2A TMEM125 ATP8B4 PDE4D LRRN4CL F8 GNG11 GPR176 CREB3L4 PVR SEMA3A VSIG2 CDCA7L GADD45B NR5A2 GPR4 IRX5 NCOA7 SOX7 EMP1 TACR1 RFTN1 DOC2B TFAP2A GPR85 SLC25A25 MTURN ABCB4 ETV5 GEM ANGPT2 CSRNP1 SELE ROBO4 NOCT CEBPD RPS19 TNFRSF1B CHRDL1 ECSCR VIPR1 FGF7 PYCR1 PPP1R15A KRT18 PRSS27 ABCA8 EBF3 LRRC8E ADAMTS13 GNA14 TGFA HILPDA ARL5B SLC2A3 CFL2 CSRNP3 LIPT2 KCNC4 IL18R1 CCL2 RPS18 CD109 SAMD4A C2orf15 ECM2 AZGP1 OSMR PDE3B ARK2C PRRX1 TM6SF1 PSRC1 S100A14 DDR2 TSTD1 GRHL2 UGCG EBF2 C7 CNRIP1 ACTR3B AACS ASPH KCNN4 ATP2B4 AKAP12 BAG2 NECTIN1 GCAT C9orf152 PALMD CAT B3GNT5 EMCN CDH6 STEAP2 TMEM140 TNFRSF10C PTGER2 KIT FAM124B PRODH KCTD14 LDLR ASPA NR4A3 LMNTD2 HGD HLX CFH LATS2 RAPGEF5 TPRN MEOX2 GJA5 ZEB2 PALM3 TMEM177 IRAK2 ADM BASP1 CSF1 LRRC32 FKBP4 FHL1 TNFRSF12A FOSL2 ZBTB42 NPM2 PLEKHH1 DNAJB5 TEF HEG1 WNT11 AVPR1A SHANK3 PLSCR4 TTC22 IRX2 ITGA1 PLEKHO2 TEK RCAN2 CPNE8 RAI14 IGFBP7 MEDAG APBA2 LGR6 GDF15 CLDN5 SRGN IFITM2 BCL6B GBP4 MYH7B C5AR1 PTK7 WNT5B ASRGL1 UPP1 RAB25 RPS3 SOD3 ZG16B ETS2 AGBL2 VEGFC KCNIP2 EPCAM KCTD12 GCNT1 EBF1 CES3 NR1D1 ZNF296 HEXIM2
